Gene lists read by software from the paper's tables and supplementary files (Rummagene). Names were converted to human gene symbols, whatever the organism studied; row order is not kept.

Genes (10): ACP5, BCL6, CNTN2, CTSS, IFNGR2, IL36A, MICB, PLA2G7, SERPING1, TIE1
Column: 12916_2022_Article_2679.pdf-19-C4A_C4B

Genes (325): ACP1, ACP5, ADAMTS13, ADAMTS5, ADGRE2, ADSL, AFP, AGRP, AIMP1, AKR1A1, ANG, ANGPT1, ANGPTL3, APOB, APOE, APOL1, APP, AREG, ARSA, ASAH2, BCL6, BGLAP, BMP6, BSG, BST1, C3, C7, CA4, CADM1, CALR, CAMK1, CAPG, CASP10, CASP2, CCL15, CCL16, CCL2, CCL21, CCL22, CCL23, CCL25, CCL4L1, CD209, CD27, CD274, CD300C, CD33, CD5L, CD84, CD93, CDH3, CDNF, CDON, CFB, CFC1, CFHR5, CHI3L1, CHIT1, CKAP2, CLEC7A, CLIC1, CNTN2, CNTN5, COLEC11, COLEC12, COTL1, CPE, CPNE1, CRELD1, CRIPTO, CRYZL1, CSF3, CST2, CST4, CST5, CST6, CST7, CTSA, CTSB, CTSF, CTSG, CTSH, CTSS, CXCL1, CXCL16, DLL1, DLL4, DPP7, DPT, ECE1, ECM1, EGF, EGFR, ENTPD1, ENTPD5, EPHA1, EPHB6, ERAP1, ERBB3, ERP29, ESD, ESM1, ESR1, F11, F5, F7, FAM107B, FAM3B, FAM3D, FAS, FCGR2A, FCGR2B, FCN2, FCRL3, FGF19, FGF7, FLRT2, FLRT3, FLT4, FOLH1, FRZB, FSTL3, FUT3, FUT5, GDF15, GH1, GHR, GNLY, GNS, GP6, GPC2, GPC5, GPC6, GPNMB, GRN, GSN, GSTP1, GZMA, H2AZ1, H3C1, HAAO, HAPLN1, HAT1, HAVCR2, HEMK2, HGF, HGFAC, HMGN1, HP, HPX, HRG, HSPD1, IBSP, ICAM1, ICAM5, ICOSLG, IDE, IDUA, IFNAR1, IFNG, IFNGR2, IGF2R, IGFBP1, IGFBP7, IL10RA, IL16, IL17RA, IL17RD, IL18R1, IL1R1, IL1R2, IL1RAP, IL22, IL25, IL33R, IL34, IL36A, IL6R, IL9, IMPDH1, ISLR2, JAK2, JUN, KDR, KLK11, KLK8, KLKB1, KRT18, KYNU, LAYN, LEPR, LGALS3, LGALS8, LGALS9, LILRB1, LILRB2, LMAN2, LRIG3, LRP8, LRPAP1, LY86, LYN, LYZ, MAP2K2, MAP2K4, MAPK11, MAPKAPK3, MED1, MFRP, MIA, MICA, MICB, MMEL1, MMP12, MMP2, MMP8, MSN, MST1, MYBPC1, NAAA, NAGK, NID1, NID2, NPPB, NRCAM, NRP1, NTN1, NTN4, NXPH1, OAS1, OLR1, PCSK7, PCSK9, PDE2A, PDGFC, PDGFRA, PDGFRB, PDIA3, PGD, PGK1, PGM1, PI3, PIGR, PLA2G2A, PLA2G7, PLG, PLXNB2, PLXNC1, POMC, POR, POSTN, PPIF, PRDX6, PRKCI, PRLR, PROC, PSME1, PTEN, PTPN1, PYY, RAC1, RARRES2, REG1A, REG4, RET, RSPO2, RTN4R, RXFP1, S100A12, SAA1, SCARF1, SELE, SELL, SELP, SEMA3A, SEMA3E, SEMA5A, SERPINA10, SERPIND1, SERPING1, SIGLEC14, SIGLEC6, SIGLEC7, SIGLEC9, SLAMF7, SLPI, SMAD2, SMOC1, SMPDL3A, SNRPF, SPARCL1, SPINT2, SPOCK2, SPON1, SPP1, SUMO3, TFPI, TGFBI, TGFBR3, THBS2, THBS4, TIE1, TNC, TNFAIP6, TNFRSF13B, TNFRSF13C, TNFRSF17, TNFRSF19, TNFRSF1B, TNFSF13B, TNFSF15, TNFSF8, TPSB2, TXNDC12, UBC, UBE2G2, UFC1, ULBP3, USP25, VIP, VTN, VWF, WFIKKN2, WIF1, YWHAZ
Column: 12916_2022_2679_MOESM1_ESM.xlsx-STable3-Unnamed_1
Caption: information about the datasets used in the current study was listed in Additional file **1**  Additional file 1: Table S1. Cohort information. Table S2. Demographics of the participants included in the pQTL analyses. Table S3. IVs used in the MR analysis. Table S4. Phennoscanner results for the IVs. Table S5. MR results of proteins in the brain. Table S6. MR results of proteins in the CSF. Table S7. MR results of proteins in the plasma. Table S8. GO biological process enrichment for the suggestive proteins

Genes (62): ACP1, AKR1A1, ANGPT1, ANGPTL3, APOE, ARSA, CHI3L1, CNTN2, COLEC11, CPNE1, CST4, CST7, CTSB, CTSF, CTSG, CTSS, DLL4, ERAP1, ESR1, FAM107B, FAS, FCGR2A, GHR, GPNMB, GSTP1, H2AZ1, HPX, ICAM5, IDE, IDUA, IGFBP1, IGFBP7, IL18R1, IL36A, JAK2, JUN, LILRB1, LILRB2, LRIG3, MED1, NAAA, NTN1, NXPH1, OAS1, PDE2A, PGM1, PRKCI, PTEN, RAC1, RET, S100A12, SAA1, SEMA3A, SERPING1, SIGLEC14, SMAD2, TNFRSF13B, TNFRSF17, TNFRSF1B, TNFSF8, TXNDC12, UFC1
Column: 12916_2022_2679_MOESM1_ESM.xlsx-STable5-Unnamed_1

Genes (184): ACP1, ACP5, ADAMTS13, ADGRE2, AGRP, AIMP1, AKR1A1, APOE, APOL1, AREG, ARSA, ASAH2, BCL6, BGLAP, BMP6, BST1, CA4, CADM1, CAPG, CASP10, CCL16, CCL2, CCL21, CCL22, CCL23, CCL4L1, CD209, CD274, CD33, CD5L, CDNF, CDON, CFB, CFHR5, CHI3L1, CKAP2, CLEC7A, CLIC1, CNTN2, COLEC11, CRELD1, CRIPTO, CRYZL1, CST6, CTSA, CTSB, CTSF, CTSH, CTSS, DLL1, DPP7, DPT, ECE1, ECM1, EGFR, ENTPD1, EPHA1, ERAP1, ESD, ESM1, F7, FAM3D, FAS, FCGR2B, FGF19, FGF7, FLT4, FOLH1, FRZB, FSTL3, FUT5, GDF15, GHR, GNLY, GNS, GP6, GPC5, GPNMB, GRN, GSN, GSTP1, HAAO, HAPLN1, HGF, HGFAC, HP, HSPD1, IBSP, ICAM1, ICOSLG, IFNG, IGF2R, IL17RA, IL18R1, IL1R1, IL1R2, IL1RAP, IL22, IL33R, IL34, IL36A, IL6R, IL9, IMPDH1, KLK11, KLK8, KLKB1, KRT18, LEPR, LGALS3, LGALS9, LILRB1, LRP8, LY86, LYN, LYZ, MFRP, MIA, MICB, MMEL1, MMP2, MMP8, MST1, NAGK, NID1, NID2, NPPB, NRCAM, NRP1, NTN4, PCSK7, PCSK9, PDGFRB, PDIA3, PGD, PGK1, PIGR, PLA2G7, PLG, PLXNC1, POR, POSTN, PPIF, PRDX6, PROC, PSME1, PTPN1, PYY, RARRES2, REG4, SCARF1, SELE, SELL, SELP, SEMA3E, SERPIND1, SERPING1, SIGLEC14, SIGLEC7, SIGLEC9, SLAMF7, SLPI, SMOC1, SMPDL3A, SNRPF, SPOCK2, SPON1, SPP1, TFPI, THBS4, TIE1, TNFAIP6, TNFRSF19, TNFSF13B, TNFSF15, TNFSF8, TPSB2, TXNDC12, UBE2G2, ULBP3, VTN, VWF, WFIKKN2, YWHAZ
Column: 12916_2022_2679_MOESM1_ESM.xlsx-STable6-Unnamed_1

Genes (123): ACP1, ADAMTS13, ADAMTS5, AFP, AKR1A1, ANG, ANGPT1, APOB, APOL1, APP, ASAH2, BSG, BST1, C3, C7, CALR, CAMK1, CASP2, CCL25, CD209, CD27, CD274, CD33, CD93, CFHR5, CHI3L1, CHIT1, COTL1, CPNE1, CRELD1, CRIPTO, CRYZL1, CSF3, CST2, CST5, CST7, CTSA, CTSS, CXCL1, DPT, ENTPD5, EPHB6, ERAP1, ERP29, F11, F7, FAM3B, FAM3D, FCN2, FCRL3, FGF19, FLRT3, FLT4, FUT3, GDF15, GH1, GP6, GPC2, GRN, H3C1, HAPLN1, HEMK2, HMGN1, HP, HPX, HRG, ICAM1, IDUA, IFNGR2, IGF2R, IL17RA, IL17RD, IL1RAP, IL25, IL6R, ISLR2, KDR, KYNU, LGALS3, LMAN2, LRPAP1, LY86, LYZ, MAP2K2, MAP2K4, MAPK11, MAPKAPK3, MIA, MICA, MSN, MYBPC1, PCSK7, PDGFC, PDGFRA, PDGFRB, PLA2G2A, POMC, PROC, PSME1, RTN4R, RXFP1, S100A12, SCARF1, SELE, SEMA3A, SEMA3E, SEMA5A, SERPINA10, SERPING1, SIGLEC14, SIGLEC6, SPARCL1, SPINT2, TGFBI, THBS2, TNC, TNFRSF13C, TPSB2, TXNDC12, USP25, VIP, WFIKKN2, WIF1
Column: 12916_2022_2679_MOESM1_ESM.xlsx-STable7-Unnamed_1

Paper: PMC9730613
